Paper: PMC6381214
Source: Rummagene, which extracts columns of genes from supplementary tables. Genes are given as human symbols even where the study used another organism, and not in the table's order.

Column: Table_3.XLSX-GO0002251-Label1
Caption: host–parasite interaction were also retrieved (Table 4). PPIs for each term are available in **Supplementary Table 3**  PPIs of relevant human GO terms enriched in the human–S. mansoni interactome. These PPIs belong to enriched GO terms from Table 4  Click here for additional data file
Genes (6): LTF PLA2G1B FAU IL6 RPL39 APOA4

Column: Table_3.XLSX-GO0002227-Label1
Genes (5): FAU APOA4 LTF PLA2G1B RPL39

Column: Table_3.XLSX-GO0030198-Label1
Genes (72): NTN4 ITGA4 MMP2 THBS1 COL18A1 ITGA7 TIMP1 SERPINE1 LAMA2 CTSG LAMB1 BMP1 LAMA1 CTSL CD44 PLEC COL3A1 MMP1 ITGB4 MMP3 CTSS ITGB7 ITGA1 LAMB3 P3H1 ICAM1 ACAN COL1A1 P3H2 MMP8 ITGB5 A2M FN1 ITGA9 ITGA5 MMP19 LAMA5 ITGAV DMD BMP4 VWF CDH1 LAMC1 AGRN CD151 TGFB2 MMP14 ITGA2 ITGB1 ACTN1 CMA1 LAMC2 P4HB NID2 CTSB CTSK PTPRS KLKB1 MMP7 PLG DAG1 ITGA6 ITGA11 ITGB6 LAMB2 PPIB TGFB1 COL1A2 LAMA3 CD47 NID1 SERPINH1

Column: Table_3.XLSX-GO0022617-Label1
Genes (27): FN1 PLG NID1 MMP8 LAMC1 MMP19 MMP2 LAMC2 CDH1 CTSG MMP3 MMP14 MMP13 ACAN A2M LAMB3 LAMA3 BMP1 TIMP1 CTSS CMA1 CD44 CTSK MMP1 MMP7 KLKB1 CTSL

Column: Table_3.XLSX-GO0007160-Label1
Genes (17): ACTN1 ITGB5 ITGA2 LYPD3 ITGAV CD34 ITGB7 ITGA1 ITGB1 ITGA7 LAMA5 CD44 ITGA4 COL3A1 ITGB4 CTTN ITGA11

Column: Table_3.XLSX-GO0031589-Label1
Genes (24): COL3A1 ITGAV LAMC1 ITGA6 ITGA2 ITGB1 ITGA7 ITGA5 LYPD3 ITGB4 ITGA1 ITGA4 LAMA5 CD44 PARVA FN1 VWF LAMB1 ACTN1 ITGB5 CTTN CD34 ITGA11 ITGB7

Column: Table_3.XLSX-GO0044419-Label1
Genes (80): RPL22 ALYREF RPS15A RPL26L1 ITGAV ALB RPS20 RPL39 RPS8 RPL7A RPL14 RPL11 RPL5 STAT3 TGFB1 RPS4X RPL27 LTF RPLP0 MMP1 AMBP APOE RPS17 RPL24 RPL28 RPL31 RPS19 APOA2 RPS11 SMARCA4 EIF4E HSP90AB1 PSMB2 RPS2 RPLP2 RPL30 RPS7 GAS6 RPL23 RPS25 RIGI RPS13 ITGB7 ITGB1 RAN RPS14 RPL3 RPL34 RPLP1 FAU GRB2 H2AX ITGB5 EIF4A1 DAG1 C1QBP RPL35A PTBP1 ICAM1 ACY3 RPL37A RPL10A RPSA RPS3A RPL4 ITGB6 RPL15 EIF3B RPL26 PVR RPS26 RPL13A PAK2 RPS29 ACE2 ITGA2 ITGA5 PPIB RPS28 RPS10

Column: Table_3.XLSX-GO0016032-Label1
Genes (76): RPL3 EIF4A1 RPLP2 RPS28 PAK2 RPS17 C1QBP APOA2 RPL26L1 GAS6 RPS10 RPS13 ACE2 ALYREF RPL28 RPL10A ITGB1 ITGB5 RPS26 ITGAV RPS19 RPS14 RPL24 FAU HSP90AB1 RPL15 DAG1 AMBP ITGA5 ICAM1 PTBP1 RPL34 RPL22 GRB2 ITGA2 RPL14 RPL27 RPL13A RPL30 RPS7 RPL23 RPS11 RPS15A TGFB1 PSMB2 RPLP0 STAT3 EIF3B RPL31 PVR APOE RPS3A EIF4E RPL39 RPLP1 RPS20 RPL26 RPL35A RPL7A H2AX RAN RPL37A RPS29 ACY3 ITGB6 RPSA RPL11 ITGB7 RPL5 RPS8 MMP1 RPS2 RIGI RPS25 RPS4X RPL4

Column: Table_3.XLSX-GO0033554-Label1
Genes (24): STAT3 IL6 H4C3 H3-3A GPX7 HSPA6 HSP90AA1 H3-4 H2BC14 SERPINH1 H2AX HSP90AB1 P4HB MAPK14 HSPA9 HDAC6 SOD1 H2AZ2 H1-4 H1-5 HSPA4 HSPH1 H2BC5 VEGFA

Column: Table_3.XLSX-GO0071496-Label1
Genes (5): GAS6 HABP4 IL1B EIF2S1 ALB

Column: Table_3.XLSX-GO0007596-Label1
Genes (38): F2 DGKA H3C1 ITGA2 ENTPD1 IL6 PLG MMRN1 H3-3B PF4 MYL12A C1QBP VAV3 H3C2 SERPINE2 H3-3A H3C12 TRPC6 PROC KNG1 VAV1 COL1A2 VWF COL3A1 GAS6 AKT1 DGKG STXBP3 F13A1 COL1A1 SERPING1 DGKZ KLKB1 H3C6 TFPI2 HRG A2M STXBP1

Column: Table_3.XLSX-GO0003073-Label1
Genes (13): CPA3 ACE AGTR1 CMA1 AGT ACE2 TPM1 AVPR2 ATP6AP2 SERPINF2 MME CTSG GAS6

Column: Table_3.XLSX-GO0007229-Label1
Genes (20): ITGA4 ITGB1 ITGA2 ITGA1 ITGAV LAMA5 APOA1 ITGA6 ITGB7 ITGB5 CD47 PTK2 ITGB6 ITGA9 COL3A1 ITGA7 ITGB4 ITGA5 ITGA11 NME2

Column: Table_3.XLSX-GO0009611-Label1
Genes (50): H3-3A PROC A2M H3C2 STXBP3 FN1 TFPI2 COL3A1 ENTPD1 H3-3B AKT1 TGFB1 DGKA TRPC6 H3C12 DGKG KLKB1 HRG ERBB3 MMRN1 SOD1 SERPING1 F2 C1QBP CORO1B H3C1 VWF IGF1 ITGA5 TGFB2 ITGA2 CD34 DGKZ TPM1 COL1A2 IL6 PF4 STXBP1 VAV1 SERPINE2 KNG1 VAV3 F13A1 RHOC MYL12A COL1A1 PLG GAS6 ITGB4 H3C6
